Gene lists read by software from the paper's tables and supplementary files (Rummagene). Names were converted to human gene symbols, whatever the organism studied; row order is not kept.

Genes (25): MICAL2 ITGA2B SLC6A8 TPM1 ALDH5A1 HBD SLC4A1 FBXO7 CSF1R GUK1 BAG1 FOXO3 NPRL3 THBS1 CLU GABARAPL2 ITGB3 DMTN TUBB4B TUBB1 CD9 MXI1 HAGH YBX3 PIP4K2A
Column: 1471-2164-15-33-S6.xls-Sheet1-Supl_Table_S5_Male_biased_genes_associated_with_renal_cancer
Caption: biological functions, autoimmune disease (22%, FDR < 1e-11 (Fisher's exact test)) and rheumatoid arthritis (1**6**)  Additional file 6Male biased genes associated with renal cancer  Click here for file

Genes (49): PROK2 KATNBL1 SORCS2 IGF2BP2 KCNJ2 SORL1 HAUS4 NLRP2 RNF10 KREMEN1 BCL6 PRXL2B DNAJC3 MICAL2 MXI1 SELL PTPRJ GPR171 CREB5 ZFP36L1 XPO6 FYB1 PSMA6 PCBP2 MARCHF2 KCNJ15 FLOT1 DMTN CNPPD1 RAD23A CTSG STEAP4 TENT5C CIRBP MKRN1 IFITM2 EIF1 SNX27 TNFSF13B SLC48A1 IGSF6 OAZ1 GCSAM FCGR2A RNF187 IL6R WNK1 GPER1 BABAM1
Column: 1471-2164-15-33-S9.xls-Sheet1-Additional_file_9_Sex-biased_genes_in_three_age_groups
Caption: did not use hormonal contraceptives, age ranges 17-30 (N = 1047), 31-40 (N = 11**9**)  Additional file 9Sex-biased genes in three age ranges  Click here for file

Genes (102): ALPL ELOVL5 FCGR2A CXCR4 ASCL2 KANK2 RBM47 RNF10 TRIM58 WNK1 SORCS2 CHPT1 SEMA4D RIOK3 BASP1 PLAUR BAG1 FPR1 IGF2BP2 FECH AGAP1 AK1 E2F2 MIMS2 RERE MPO RAD23A TENT5C PRDX5 ADGRG1 PIK3IP1 GRM4 PSMA6 KCNJ15 ITM2B BCL6 HBD SPTB PPP1R18 DCAF12 SNX27 MARCKS BABAM1 SRRD SLC48A1 AFDN JPT1 JAML OAZ1 DSC2 THOC5 WDFY3 VCF1 LIMK2 OR2W3 CPD MCL1 ADM GPER1 CTSG PIP4K2A C9orf78 MKRN1 GPR171 GMPR RASSF4 SELL DMTN DNAJA4 PIM3 KREMEN1 SLC25A39 CXCL16 FAM117A EIF2AK1 CNN2 MXI1 BBOF1 ADIPOR1 SOD2 TDP2 RNF187 ARHGEF12 AQP9 HAGH SLC12A6 NIBAN1 MICAL2 INPP4B IL6R DGKB EPB41 SORL1 CREB5 PROK2 CXCR2 ACSL1 CHMP4B COG1 ANK1 TMEM200B CD46
Column: 1471-2164-15-33-S9.xls-Sheet1-Unnamed_1
Caption: did not use hormonal contraceptives, age ranges 17-30 (N = 1047), 31-40 (N = 11**9**)  Additional file 9Sex-biased genes in three age ranges  Click here for file

Genes (33): TPM2 OSBPL1A MPO CAPNS1 ZFP36L1 RAD23A DACT1 CEACAM8 BPI GRM4 FCGR2A AP1B1 VASH1 KRT23 CTSG BABAM1 TMEM120B RDH13 SORCS2 KCNJ15 ADM DEFA4 IL7R OAZ1 PRDX5 DPF2 EIF1 AK1 PROK2 PSMA6 CREB5 DGKB GPER1
Column: 1471-2164-15-33-S9.xls-Sheet1-Unnamed_2
Caption: did not use hormonal contraceptives, age ranges 17-30 (N = 1047), 31-40 (N = 11**9**)  Additional file 9Sex-biased genes in three age ranges  Click here for file

Genes (48): NFE2 NF1 FOXO3 SMARCA4 KLF3 GATA1 CSF2 CD40LG CEBPD HOXD3 HOXA7 NFIA KLF1 CEBPE DNMT3L IRF7 NOP58 FOXP1 STAT3 RUNX1 ZSCAN10 IL10 FLI1 TNF HOXA9 NR3C1 CTNNB1 HOXA10 AP2B1 SMAD2 CDH1 ITGAV E2F7 HIF1A CBFB CTBP1 SYK TGM2 ZBTB7B ZFPM1 IL2 CCNT2 GATA2 TBX21 IFNA2 IL6 PRMT6 HIPK2
Column: 1471-2164-15-33-S5.xls-Sheet0-Supl_Table_S4_Upstream_regulators_associated_with_sex-biased_genes
Caption: was most strongly associated with the female-biased genes, among many other regulators (Additional file **5**)  Additional file 5Upstream regulators associated with sex-biased genes  Click here for file

Genes (618): SHOC1 MAK ADIPOR1 PDGFA PTPN23 TUBB4B ALDH5A1 ANTXR2 SLC25A37 EGLN1 SRPK1 NINJ2 FYB1 DHRS13 EIF3B IL1RAP ASCL2 SLA SPAG9 DNAJA4 SNX27 PTPRJ PRAM1 AP2M1 RETREG2 CD40LG CA5B POLR1D OLFM4 RTN1 GUCD1 PTPN18 CYTIP DTX4 LIMK2 PHF20L1 TMEM200B PLXNC1 ATF6 WDR26 OXNAD1 ASCC2 CIZ1 NDUFB10 DTX3L SMC1A AIM2 TTC38 CSF1R ZBED1 LPCAT2 DDX43 ARHGAP15 VAPA GLUL SECTM1 GID4 LCN2 HLA-DPA1 GABARAPL2 NUMB BBOF1 PDAP1 OAZ1 DDX3Y AP2S1 ITM2B NIBAN1 GMPR APOBEC3C SERF2 TOLLIP KANK2 GPER1 GZMH NCF2 FCAR DACT1 LGR6 FCGR2B CEBPB PLEK2 STX3 MCL1 CXorf38 JAML OSBPL1A LRRC17 AGO2 TBL1X CFLAR H1-0 GAL3ST4 KCNJ15 SOCS3 ABHD3 FRAT2 GAB2 ALPL RESF1 THOC5 KCNH7 RPS4Y2 SPTB ZDHHC18 NAMPT STOM MBNL3 PRDX5 BAG6 PYGL GPR171 PIM2 OR2W3 PHF21A QPCT ITGA2B AK1 CNN2 PPP2R5B KLHL6 SEMA4D PIP4K2A CYB5R3 RPS4X SSH2 KDM5C MAF1 PLSCR1 HBD CR1 NAGA PCBP2 CX3CR1 GLT1D1 ADAR SYAP1 USP10 TUT7 IL2RG RBM3 ZFX LILRA6 DMTN IFIT3 TRPM6 COG1 TREM1 HAL P2RY8 CHEK1 AFF1 ST8SIA4 AQP9 CASP4 NDUFB9 JAZF1 KCNA3 SLC12A6 SORL1 CD74 TENT5C ST6GALNAC4 MIER1 EIF1AX CAPNS1 LEF1 CPD SP110 IPMK GPS2 GADD45B VSIG4 IL1B CDC14A FURIN PRF1 FLOT1 NFYA LRRK2 PSMA6 PTGS1 PPP1R18 ERG HS2ST1 CXCR4 DNAJC17 TNFRSF1A KIAA0040 E2F2 VENTX CSF3R HDLBP IFNAR2 GRM4 RNF14 MAFB DPF2 CD2 RAB11FIP1 BRD4 NLGN4Y STAT5B PARP9 KIAA0930 SRRD RALB FCGR3B PINK1 FBXL5 LAMTOR3 ZEB1 TET2 CARD16 ADGRG1 DGKB RSRP1 SERPINA1 GPR174 TUFT1 BASP1 NOSIP SPARC MARCKS RFTN1 VCX2 EPB41 GLRX TCAIM TMCC2 ST3GAL2 RAB27B NKG7 PPP1R3B ZNF747 HSPA8 ABI3 CCR7 AFDN CSF2RB MICAL2 MKRN1 ZNF438 HPGD CACNB4 KRT23 RAD23A SNX17 PEPD CHMP4B PPP6R1 H2AC20 CLEC4E RSU1 ZNF185 AKAP5 DDX60L ASAP1 SPON2 MPZL3 MAL FAM167B TXLNG CLU CTNND1 IRAG1 GGTA1 H3-3B CEACAM8 TMSB4Y CLEC7A HELB EIF1 DCAF12 BCL2 KPNB1 CXCL16 RASSF4 AMFR TECPR2 NRGN PITHD1 CASP5 KDM6A PROK2 ZER1 EID1 RIGI DEFA4 ERGIC2 CLEC4C RNF11 SMG7 ALG13 JPT1 SNX10 RNF10 CTBS TNFAIP6 CXCR2 EIF4E3 PLB1 FNIP1 TRIM25 TAPBP HAPSTR1 CDC37L1 IFITM1 TIMP2 SOD2 USP9Y LPAR2 EIF2AK1 IFIT1 ITGB3 TPM1 EPHB1 VSIR KIAA0319 LY96 R3HDM4 FOXO4 YBX3 CDK2AP1 DPCD MARCHF2 RNF187 TPM2 STEAP4 DGAT2 IL6ST WDFY3 IQGAP1 RNF24 GZMB DGCR2 SARAF NRBF2 SLC4A1 NLRP2 GNA12 VCF1 LTBP1 AHNAK PRKX GCA NPEPPS FOXO3 MXD1 INPP4B SESN3 POLE3 TNS1 USP9X LITAF ZBTB18 CXCR1 MAP4K4 KCNJ2 CARD8 ARID5B AP1B1 FGFR1OP2 UBA1 ARRDC3 DPP4 PALLD CD9 PCNX1 ZFP36L1 RNF175 PICALM THBS1 SLC48A1 ITGAX TMEM252 BCL6 FPR1 SELL PLAUR ARSD CDK9 ZC3HAV1 MARK3 CTSG LTB PRKDC LAMP2 CDKN1C SDCBP FAS DOK4 FIS1 HAGH BAG1 IFITM2 F5 CTTN BECN1 KATNBL1 CHPT1 SGK1 NFIA CD46 FGFBP2 ALPK1 BABAM1 NSMAF TRIB1 ADM ANXA3 ZRSR2 ALDH3B1 ATP6V0A2 CHSY1 GOLM2 NECAB1 TRIM58 MIMS2 UBE2D1 CCR1 S1PR5 VSIG1 KIFC3 FBXO7 IGF2R CUL4A ASPRV1 NKRF NPRL3 DENND5A SERPINF1 RIOK3 GP1BA MARCHF8 SKIC8 FLVCR1 IFI16 NFIL3 LYNX1 ZNF620 CD99 RICTOR CAMP HEXA CD27 DYNLL2 PCDH1 FCGR2A MOCS1 RASSF3 HAUS4 KLF6 IFRD1 FUZ CST3 DNAJC3 CALD1 APBB1IP PGS1 GBP7 DYSF KDM5D MLLT3 CRISPLD2 H2BC5 FFAR2 SRGN CNTNAP3 GNA13 SERINC5 MAP7D2 CTDNEP1 PKM MPEG1 HGD EIF1AY IGF2BP2 VNN2 DSC2 ITK PIK3IP1 EIF2S3 CYSTM1 MSL1 RPS4Y1 BPI CA6 CNPPD1 FECH CD300A APPL1 GNAQ ARHGAP26 DHRSX HAVCR1 PRXL2B ARHGEF12 DCAF6 CREB5 HBQ1 C9orf78 UBE2F GNRH1 LTF FXYD6 MS4A4A FUNDC2 WASF2 ACSL1 TUBB1 AGAP1 IGSF6 GK JAK3 MME NDUFV1 UBXN6 CTDSP2 XPO6 KLHL2 VASH1 TLR2 SLC25A39 PTGDS BTG2 DHRS12 RDH13 GUK1 MAP3K2 HYCC2 TNFSF13B TRAPPC2 MED14 CYBB IFIT2 TBC1D22B TDP2 BAZ1A SLC6A8 CIRBP NABP1 TRD TMEM120B FAM117A COL12A1 KDM6B PIM3 SIPA1L2 CEACAM6 TCF7L2 RNF149 SUMO3 IL6R LIN7A PLAC8 PFDN5 BST1 RCAN3 WDR13 TMEM140 KRT78 MPO TBX21 ICAM3 ANK1 IFITM3 CXCL5 FBXW4 MXI1 CTSE CEMIP2 TMEM169 HLA-DPB1 TLR4 IL13RA1 GPR65 WNK1 SCML4 TLE3 CCDC144A GBP2 FPR2 IFNAR1 MAN2A2 SPECC1 CCDC92 EVI2B UTY TRAT1 HDGF CRTAP SMCHD1 IL7R ELOVL5 ZFY KY S100A9 SEPTIN6 DDX3X CAPN5 CD274 AP2A1 STS CYRIB LRG1 ABHD2 KREMEN1 FKBP8 PUDP DOCK5 HSPA6 RBM47 CKLF NIN C16orf54 SORCS2 LRRC4
Column: 1471-2164-15-33-S1.xls-Sheet1-Unnamed_1
Caption: sex-biased transcripts on the autosomes, 572 (57.7%) were upregulated in females (female-biased genes, Figure **1**)  Additional file 1Sex-biased genes and corresponding p-values and log e fold change  Click here for file

Genes (78): NCALD THBS1 FGFBP2 CDKN1A NRGN F13A1 CAVIN2 PPBP GP1BB VCL HGD PYHIN1 CHST2 SPARC RAB27B PF4 LTBP1 JAM3 GZMH KLRF1 CTSW ACRBP CLU PRKCH NKG7 CD247 GNLY GZMA ARL4C IL2RB NMUR1 PRSS23 PTGS1 ADGRG1 MYL9 TTC7B NCR1 SAMD3 TUBB1 MFAP3L CDK2AP1 PEAR1 TBX21 S1PR5 PRF1 SH3BGRL2 ITGB3 LMNA LIMS1 PF4V1 CTTN GNG11 EOMES MPIG6B KLRK1 LGALSL ESAM PRKAR2B GNAZ CACNA2D2 CALD1 SH2D1B GP1BA ITGA2B SELP GZMB TREML1 TTC38 SPON2 MPL PRR5L PDLIM1 PDGFA FCRL6 TSPAN33 KLRD1 SH2D2A RUNX3
Column: 1471-2164-15-33-S11.xls-Sheet1-Additional_file_11_Characterization_of_genes_in_Modules_6_and_9
Caption: women. This module contained the interleukin receptor IL2B gene, and IPA analysis showed that **11**  Additional file 11Characterization of genes in Modules #6 and #9  Click here for file

Genes (62): TUT7 RPS4X SMC1A RESF1 ADIPOR1 TUFT1 CPD ZRSR2 DDX43 EIF2S3 RAD23A FYB1 GPS2 CDC37L1 CXorf38 KDM5C WASF2 NFIA KDM6A RAB11FIP1 SCML4 TET2 ZBED1 PLEK2 WDFY3 ANK1 EPHB1 KANK2 HDGF MAP3K2 RBM47 CDKN1C BRD4 STS APPL1 VCX2 SLC25A37 ZFX CREB5 ZEB1 DGAT2 P2RY8 TRAPPC2 EIF1AX FNIP1 MBNL3 SORL1 KLF6 TPM1 TMEM140 CFLAR MICAL2 IFIT1 SESN3 MIER1 TNS1 DNAJC3 ARSD DDX3X FOXO3 ALDH5A1 CD99
Column: 1471-2164-15-33-S8.xls-Sheet1-Supl_Table_S7_Sex_biased_genes_identified_in_multiple_tissues
Caption: were identified on the autosomes which were enriched with the sex-biased genes we identified (**8**)  Additional file 8Sex-biased genes identified in multiple tissues  Click here for file

Paper: PMC3904696
